Paper: PMC11565775
Source: Rummagene, which extracts columns of genes from supplementary tables. Genes are given as human symbols even where the study used another organism, and not in the table's order.

Column: media-5.xlsx-Cisplatin-associated_genes-Gene_name
Genes (107): ACAA2 ACTA1 AK3 ANKHD1 ANKZF1 ARL3 ARL5B ARMCX2 BCAS2 BCKDHA BRWD1 BRWD3 C1orf52 CAMKMT CBFA2T2 CDC5L CEP76 DIABLO DIS3L2 E2F5 ELK1 ELP2 ESPNL FILIP1 FOXJ3 FRA10AC1 FUBP1 GKAP1 GNL2 GOLPH3L H1-5 HAUS1 HDHD2 HGFAC INO80C IVNS1ABP KHDC4 KLC4 KYAT3 LRRC40 LRRC41 LYSMD1 MBNL1 MEAF6 MIA3 MICU2 MRPL39 MRPS14 MRPS31 MSI1 MTF2 NDUFB11 NDUFS5 NFATC4 NT5DC2 NUDT8 OXSM PDE6D PER1 PHF21A PHF8 PHIP PIEZO1 POGZ POU2F1 PPIE PPIH PPP1R14A PPP2R5D PRPF39 PRUNE1 PTAR1 RALA RLF RPF1 RPRD1A RPS6KA4 RSBN1 RSRC2 RTRAF RYR3 SCNM1 SDHAF4 SECISBP2 SINHCAF SIRT1 SMAP1 SMC3 SMCHD1 SNIP1 SV2A TADA1 TAF5 TIMM17B TIPRL TRIT1 TRMT11 TSLIG3B USP33 WNK3 ZMYM2 ZNF135 ZNF143 ZNF24 ZNF320 ZNF644 ZNF793
